Gene lists read by software from the paper's tables and supplementary files (Rummagene). Names were converted to human gene symbols, whatever the organism studied; row order is not kept.

Genes (48): TBC1D8B, TTC39B, DUSP6, ZNF429, INPP5F, CRLS1, CYP7B1, TLE4, UTP14C, DTX3L, ZNF738, GTF2F2, ATP10D, ZNF85, CARD8, TENM1, PLSCR4, SPARCL1, IMMP2L, VWA5A, STK31, ZNF254, ZNF737, ZNF493, ZNF626, ZNF382, SLC22A15, ZNF595, MAP3K13, TMCC1, EFEMP1, PDE1C, ZNF90, SH2D4A, FTO, SLFN13, TGFBR3, TIMP3, ZNF681, HGF, ASNS, GPRASP3, ZNF709, MGAT4A, ZNF221, TRMT112, CLMP, HDX
Column: 12967_2023_4173_MOESM1_ESM.xlsx-m6A_regulator_regulated_genes-FTO_Up_Genes
Caption: genes were used for PPI network construction using the STRING database (see Additional file **1**)  Additional file 1. m6A_regulator_regulated_genes, STRING_results, Network_nodes. This additional file contains upregulated and downregulated genes of 6 core m6A regulators, PPI result of these genes based on STRING database, and nodes of whole and hub PPI networks which were used for functional enrichment

Genes (33): CACNG4, CRMP1, STAR, CCDC88B, LHFPL4, COL7A1, PLEKHA4, HRNR, KCNJ13, LMTK3, ESPN, TSPO2, ZACN, SSTR5, KIF26B, C2CD4A, EBF4, PLEKHG4B, TNFRSF6B, FOXE1, MADCAM1, PRSS8, CLDN14, LMTK1, SLC12A5, SOX10, MUC2, SLC16A11, DBH, CEND1, RNF222, FLG, TBX2
Column: 12967_2023_4173_MOESM1_ESM.xlsx-m6A_regulator_regulated_genes-FTO_Down_Genes

Genes (48): HES1, ALDH1L2, BIVM-ERCC5, OAS2, ANKS1B, LRRC37A3, PRIM1, COMMD3-BMI1, TMEM231, CTH, BLM, IFIT1, DDX60L, CENPE, RRM1, ADAM28, PRLR, SAMD9L, CCNA2, NR5A2, FADS1, PCK2, CENPH, BRIP1, YTHDC1, RNASEH2A, CHML, NOSTRIN, TYW2, PLK4, ELOVL6, SOX5, FAT4, TIGD7, SLIT2, CORIN, ASNS, SSPN, ZNF33B, PAPOLB, KIF15, SPEF2, ZNF93, ZNF132, RIGI, WDR76, RBM44, STIL
Column: 12967_2023_4173_MOESM1_ESM.xlsx-m6A_regulator_regulated_genes-YTHDC1_Up_Genes

Genes (7): ALDOB, LHFPL4, ADM2, KCNIP4, CHST6, PRH1, B4GALNT4
Column: 12967_2023_4173_MOESM1_ESM.xlsx-m6A_regulator_regulated_genes-YTHDC1_Down_Genes

Genes (50): METTL5, FAM221A, CASP1, B3GALNT1, ANXA1, PDE4B, SEMA3C, B3GNT5, N4BP2L1, RHBDD1, IFIT2, AKR1C3, SNX7, WDR17, GCA, TSLP, AASS, CD109, IFI44, SAMD9L, AKR1C1, PTPRO, CPVL, ADAMTS5, TSPAN6, RSPO3, KYNU, CASP4, PBDC1, FBXO25, GNG11, MAGEH1, HDAC9, TLR4, VGLL3, ZDHHC21, ETV1, CCSER1, NIPSNAP3B, ZNF813, PCDH9, HTR2B, GTSF1, CPM, VNN1, IFI16, ZFP2, ARHGAP15, MS4A2, TFPI
Column: 12967_2023_4173_MOESM1_ESM.xlsx-m6A_regulator_regulated_genes-METTL5_Up_Genes

Genes (14): ROBO3, IGF2, ANKRD24, CHD5, KNDC1, SPEF1, KIRREL3, TSPAN11, PDGFA, LRRC56, CDHR5, MYO15B, PLEKHG4B, CELF5
Column: 12967_2023_4173_MOESM1_ESM.xlsx-m6A_regulator_regulated_genes-METTL5_Down_Genes

Genes (46): RASSF2, BCAT1, MGAT4A, DMXL2, IGF2BP3, NUP37, ICA1, TMEM45A, SFMBT2, ZNF124, JKAMP, IFI30, NUS1, PLA2G4A, NCKAP1L, LCP1, VCAM1, TRIM36, PIK3AP1, CDK14, GJA1, RBM47, HSD17B11, CPVL, TLL1, GNL3, MPZL2, FUNDC1, SPTLC3, FANCI, ST8SIA4, ENTPD1, GJB2, SNCA, SLFN11, HSPA13, DOCK8, CEPT1, SP140, DOCK2, DSC2, ID2, PAQR5, CHEK1, EMB, BLZF1
Column: 12967_2023_4173_MOESM1_ESM.xlsx-m6A_regulator_regulated_genes-IGF2BP3_Up_Genes

Genes (17): CDH9, IL32, SOX18, EXTL1, TOX2, ANKRD33B, RRAD, CCDC85B, GAS2L2, OLAH, GNAO1, COL7A1, ZNF469, WNT9A, PLIN4, KIRREL3, TRIM29
Column: 12967_2023_4173_MOESM1_ESM.xlsx-m6A_regulator_regulated_genes-IGF2BP3_Down_Genes

Genes (18): NR3C2, CCDC85A, MCF2, ABHD14B, RGPD1, DLC1, COL24A1, DSC2, IQGAP2, FGFRL1, ANKRD18A, PCDHB8, TLR1, SESN3, BMF, TSPAN7, GALNT7, PDLIM3
Column: 12967_2023_4173_MOESM1_ESM.xlsx-m6A_regulator_regulated_genes-ZC3H13_Up_Genes

Genes (47): ZC2HC1A, MNDA, THSD7A, NCEH1, ERAP2, AAGAB, SETDB1, BPHL, CASD1, ETV1, RERG, UBE3D, TMEM135, PRMT3, MED11, WRN, HNRNPC, ELOVL7, TRUB1, NCKAP1L, EEA1, UBXN8, UTP18, MRPL22, BKGD, SLC46A3, SKA2, NUP133, FAT4, NRBF2, RASSF2, MRPS5, RRH, EMB, HERC3, KCNT2, ABHD3, ZNF132, KIF15, COMMD8, UGGT2, MCOLN2, AGL, CYBB, SLC25A40, LAMA4, PARP11
Column: 12967_2023_4173_MOESM1_ESM.xlsx-m6A_regulator_regulated_genes-HNRNPC_Up_Genes

Genes (24): NEUROD2, LRRC32, TMEM130, TMEM132E, ACHE, IGFBP6, PLEKHA4, RBFOX3, GJC2, PARP10, KCNK7, HRCT1, TNFRSF4, LGI4, CXCR5, ACTL7B, PML, CHST8, OGFR, CACNG4, WNT3A, NPAS4, GAL3ST1, GADD45G
Column: 12967_2023_4173_MOESM1_ESM.xlsx-m6A_regulator_regulated_genes-HNRNPC_Down_Genes

Genes (56): IFIT2, CENPH, STAR, MS4A2, NUP37, METTL5, ELOVL6, HSPA13, NUP133, B4GALNT4, RNASEH2A, CCNA2, PLK4, HGF, CYBB, SOX10, CLMP, IFI44, PRIM1, IGF2, COL7A1, BRIP1, BLM, ESPN, WNT3A, GNAO1, TRMT112, FLG, GCA, KIF15, CARD8, IFIT1, HNRNPC, ROBO3, EFEMP1, CENPE, AKR1C1, OAS2, CHEK1, GJA1, CASP1, COL24A1, BCAT1, RIGI, UTP14C, HES1, MRPL22, IFI16, GNL3, FANCI, ADAMTS5, FTO, BIVM-ERCC5, ENTPD1, ANXA1, SNCA
Column: 12967_2023_4173_MOESM1_ESM.xlsx-STRING_results-node1

Genes (62): NUP37, CHEK1, SLIT2, TSLP, TLL1, CDK14, IGFBP6, RNASEH2A, CASP1, KIF15, FADS1, WNT9A, PLK4, GNG11, IFI16, YTHDC1, RRM1, STIL, TIMP3, BLM, CASP4, CTH, TRMT112, VWA5A, NUP133, IFI44, UTP18, IFIT2, TRIM36, TLE4, WRN, DTX3L, RIGI, THSD7A, VCAM1, TLR1, IFIT1, SAMD9L, PRSS8, LAMA4, TLR4, TYW2, MRPS5, GJB2, IGF2BP3, PDE4B, PBDC1, LCP1, TSPO2, HES1, FANCI, OAS2, PRIM1, PML, AKR1C3, CENPH, TFPI, CENPE, TRUB1, PLA2G4A, CHST8, BRIP1
Column: 12967_2023_4173_MOESM1_ESM.xlsx-STRING_results-node2

Genes (97): VCAM1, UTP18, CLMP, GNAO1, IGF2, WNT3A, AKR1C3, BRIP1, CCNA2, HNRNPC, GCA, CASP1, CASP4, ROBO3, STIL, FANCI, LCP1, PBDC1, ANXA1, TSPO2, MS4A2, WRN, IFI16, MRPS5, FADS1, CENPH, TYW2, PLK4, DTX3L, TLR4, ESPN, TFPI, IGF2BP3, TLE4, YTHDC1, RNASEH2A, STAR, NUP133, SOX10, THSD7A, HES1, PLA2G4A, BCAT1, B4GALNT4, HSPA13, SLIT2, LAMA4, GJB2, FLG, CDK14, PML, BIVM-ERCC5, CARD8, ELOVL6, GNL3, RIGI, IGFBP6, UTP14C, RRM1, COL7A1, TRIM36, VWA5A, CTH, SAMD9L, BLM, KIF15, OAS2, PRSS8, COL24A1, AKR1C1, NUP37, CYBB, METTL5, WNT9A, GJA1, MRPL22, PRIM1, CENPE, PDE4B, IFIT2, CHST8, TIMP3, IFI44, EFEMP1, TRMT112, GNG11, FTO, TLR1, TRUB1, IFIT1, TSLP, CHEK1, HGF, TLL1, ADAMTS5, ENTPD1, SNCA
Column: 12967_2023_4173_MOESM1_ESM.xlsx-Network_nodes-whole_PPI_network

Genes (7): CENPE, KIF15, CHEK1, PLK4, STIL, CCNA2, FANCI
Column: 12967_2023_4173_MOESM1_ESM.xlsx-Network_nodes-hub_gene_network_1

Genes (6): OAS2, IFI44, SAMD9L, RIGI, IFIT1, IFIT2
Column: 12967_2023_4173_MOESM1_ESM.xlsx-Network_nodes-hub_gene_network_2

Genes (5): IL6, IL10, IGF2BP3, IL4, MRC1
Column: 12967_2023_Article_4173.nxml--Genes
Caption: China. The quantitative PCR (qPCR) assays were conducted to testify the expression levels of IGF**2**  Primers used in this studyIGF2BP3ReverseiNOSCD206IL-1βIL-6TNF-αIL-4IL-10

Paper: PMC10204300
